Paper: PMC7647846
Gene lists read by software from the paper's tables and supplementary files (Rummagene). Names were converted to human gene symbols, whatever the organism studied; row order is not kept.

Column: main.nxml--Gene_name
Caption: homolog 5 isoform X1, ovomucoid (LOC101798642), ovostatin (LOC101801176), ovalbumin-related protein Y-like (LOC101802317), and others (**Table 4**)  Detailed information on 18 upregulated and downregulated differentially expressed genesMOV10L1KITLGSEPTIN4NEURL1PLEKHA1ESR2ACVR1BBS4BMPR1BDLG1PLCB1NME5CITSTRBPPRLRLOC101798642LOC101801176LOC101802317
Genes (15): ACVR1, BBS4, BMPR1B, CIT, DLG1, ESR2, KITLG, MOV10L1, NEURL1, NME5, PLCB1, PLEKHA1, PRLR, SEPTIN4, STRBP
